Paper: PMC10920375
Gene lists read by software from the paper's tables and supplementary files (Rummagene). Names were converted to human gene symbols, whatever the organism studied; row order is not kept.

Column: mmc3.xlsx-Sheet1-Unnamed_1; mmc3.xlsx-Sheet2-Unnamed_1
Genes (104): BRCC3, OAS3, VDAC2, ATG5, IL1B, TRPM7, TANK, PLCB2, HNRNPU, BIRC3, SAR1A, RNF31, GABARAPL1, DDX5, U2AF1, PIAS4, FUS, ATG16L1, MAPK8, CASP4, IFNAR2, CHUK, TRAF3, UBE2B, RELA, CARD6, OAS2, CUL3, RPS9, CYBA, FCGR2A, CARD8, OAS1, MYD88, HSP90AA1, SRSF7, STAT3, TRPV2, RPL18A, RPL24, SRSF5, U2AF2, RPL13A, UBE2A, NFKBIA, GBP1, RIPK3, AIM2, MAP1LC3B, TRAF2, TRAF6, PDIA3, CASP8, IRF9, TAB2, STAT2, GABARAP, RSL24D1, TNFAIP3, SEC61B, TP53BP1, TRA2B, IKBKB, NAMPT, IRF7, SKP1, ITPR3, ATG12, UBE2Z, NFKB1, MEFV, UBE2H, IFI16, NFKBIB, RBCK1, BIRC2, NLRP1, CARD9, HNRNPC, PSTPIP1, UBE2G1, CASP1, CARD16, NOD2, RIPK2, ITPR1, DNAJA1, TRA2A, NOD1, VDAC3, MFN1, UBE2D3, RPS11, BCAS2, FADD, CUL4B, VCP, HNRNPK, PYCARD, SRSF3, SHARPIN, CTSB, GSDMD, DNAJB11

Column: mmc3.xlsx-Sheet1-Unnamed_2; mmc3.xlsx-Sheet2-Unnamed_2
Genes (108): MAP1LC3B, OAS2, BRCC3, DDX5, IKBKE, IFI16, CARD16, HNRNPC, VDAC3, RIPK3, SRSF3, MYD88, RELA, CARD6, TRAF3, CTSB, CYBA, HNRNPK, HNRNPU, NFKBIB, MFN1, STAT3, GABARAP, RPL13A, GABARAPL1, IFNAR2, IRF9, U2AF2, MAPK8, FUS, CUL3, UBE2H, BIRC2, HSP90AA1, MEFV, DNAJA1, BIRC3, CUL4B, TXNIP, GSDMD, RBCK1, TANK, UBE2B, UBE2G1, TAB2, FADD, ATG16L1, TNFAIP3, SEC61B, CARD8, CASP8, TRA2B, RPL24, BCAS2, IRF7, NAMPT, UBE2Z, TRPV2, OAS3, UBE2A, RSL24D1, NOD1, TRPM7, AIM2, RPL18A, NOD2, GBP1, IL1B, CASP4, FCGR2A, MLLT1, RPS9, CASP1, VCP, SAR1A, PSTPIP1, U2AF1, CARD9, TP53BP1, SHARPIN, RIPK2, ATG12, TRA2A, PYCARD, UBE2D3, ITPR1, ATG5, OAS1, NFKBIA, IKBKB, SKP1, PIAS4, TRAF2, RPS11, RNF31, PLCB2, SRSF5, ITPR3, TRAF6, SRSF7, PDIA3, STAT2, VDAC2, IKBKG, NFKB1, DNAJB11, CHUK, NLRP1
